Source: Rummagene, which extracts columns of genes from supplementary tables. Genes are given as human symbols even where the study used another organism, and not in the table's order.

Genes (8): TNFRSF14 IL6 CD40 IL10 STAT6 PDCD1 CD70 STAT1
Column: 41598_2019_Article_46473.nxml--Symbol
Caption: these, the average expression of the two genes, including CD70 and PDCD1, and the 1**2**  Differential expression of genes in the poor prognosis subgroup, compared to the good prognosis subgroup(Gene)CD70PDCD1(Isoform)STAT1IL10STAT6TNFRSF14CD40IL6

Paper: PMC6620277
